Paper: PMC10086491
Gene lists read by software from the paper's tables and supplementary files (Rummagene). Names were converted to human gene symbols, whatever the organism studied; row order is not kept.

Column: gutjnl-2021-326070supp011.xlsx-Sheet1-Table_S11_Sequences_of_the_primers_used_in_real-time_RT-PCR_analysis
Genes (29): BHLHE40 CCL5 CXCL1 CXCL8 FOS IKBKB IKBKG IL1B IL1R1 IL1RAP IL6 IRAK4 JUN LDHA LGALS3 LIF MAPK13 MAPK8 MYD88 NFKB1 PLAU PTGS2 RELA TNF TNFRSF1A TRADD TRAF2 TRAF5 VEGFA

Column: gutjnl-2021-326070supp006.xlsx-ST_TAN_subcluster_marker-Unnamed_1
Genes (611): ABHD5 ABTB1 ACAP2 ACSL1 ACTB ACTG1 ACTN1 ACTR2 ACTR3 ADAM8 ADAR ADGRG3 ADIPOR1 ADM AIF1 ALOX5AP ALPL ANKRD12 ANXA11 ANXA5 APBB1IP APLP2 APMAP APOBEC3A APOL6 AQP9 AREG ARF1 ARHGAP26 ARHGAP9 ARHGDIB ARID4B ARL6IP5 ARLN ARRB2 ASAH1 ATF4 ATP6V1B2 ATP6V1C1 ATP6V1E1 ATP6V1G1 AZIN1 B3GNT5 B4GALT5 BASP1 BAZ1A BCL2A1 BCL6 BHLHE40 BIN2 BNIP3L BOD1L1 BRD4 BRI3 BTG1 BTG2 C5AR1 CALM1 CALM2 CANX CAPZB CARD16 CASP4 CASS4 CAST CCL3L3 CCL4 CCL4L2 CCND3 CCNL1 CCR1 CCRL2 CD164 CD300A CD37 CD44 CD46 CD53 CD55 CD58 CD63 CD69 CD74 CD82 CD83 CD93 CDC42EP3 CDKN1A CDKN2D CEBPD CELF2 CEP170 CFL1 CFLAR CHD1 CHD2 CHMP2A CHMP4B CHMP5 CIRSR CISH CKAP4 CLEC2B CLEC4E CLEC7A CMTM2 CMTM6 CNBP COTL1 COXFA4L3 CPD CPPED1 CREB5 CREBBP CREBRF CREM CSF2RB CSF3R CSGALNACT2 CSRNP1 CSTB CTSB CTSC CTSD CTSS CXCL16 CXCL8 CXCR1 CXCR2 CXCR4 CYBB CYP4F3 CYSTM1 CYTH4 CYTIP DCUN1D3 DDX21 DDX60L DNAJB1 DNAJB9 DNTTIP2 DOCK5 DOCK8 DOK3 DSE DUSP1 DUSP6 DYSF ECHDC1 EEF1A1 EFHD2 EGR1 EIF2AK2 EIF4G2 EML4 ENO1 EPSTI1 ERBIN ERGIC1 ERO1A ETF1 ETS2 EVI2B FAM177B FCER1G FCGR2A FCGR3B FFAR2 FGD4 FGL2 FGR FKBP1A FKBP5 FLOT1 FNDC3B FNIP1 FOS FOSB FOSL2 FPR1 FPR2 FRAT2 FTH1 FTL FYB1 GABARAPL1 GABARAPL2 GADD45B GAPT GBP1 GBP2 GBP4 GBP5 GCA GIMAP4 GK GMFG GNAI2 GNAQ GNAS GPCPD1 GPR65 GPSM3 GRINA GRN H2AC6 H3-3A HBEGF HCAR2 HCK HCLS1 HERC5 HIF1A HK2 HLA-C HLA-DRA HMGB2 HNRNPA3 HNRNPC HNRNPU HPCAL1 HSD17B11 HSP90AA1 HSP90AB1 HSPA1A HSPA8 HYCC2 IER2 IER3 IER5 IFI16 IFI44 IFI44L IFI6 IFIH1 IFIT1 IFIT2 IFIT3 IFIT5 IFITM2 IFITM3 IFNGR1 IFNGR2 IFRD1 IGF2R IGSF6 IL13RA1 IL17RA IL1B IL1R2 IL1RAP IL1RN IL2RG IL4R IL6R IQGAP1 IRAK2 IRAK3 IRF1 IRF2BP2 IRS2 ISG15 ITGAX ITGB2 ITM2B IVNS1ABP JAML JUNB JUND KCNAB2 KCNJ15 KDM3A KDM6B KLF2 KLF6 KPNB1 LAT2 LBR LCP1 LCP2 LDHA LGALS3 LILRB2 LILRB3 LIMK2 LIMS1 LITAF LPCAT1 LRG1 LRP10 LRRFIP1 LRRK2 LSP1 LUC7L3 LYST MAFF MAP1LC3B MAP4K4 MAPK14 MARCKS MBNL1 MBOAT7 MBP MCEMP1 MCL1 MEGF9 MGAM MGAT1 MIDN MME MMP25 MNDA MOB3A MPP1 MSL1 MSN MSRB1 MT-ATP6 MT-CO1 MT-CO2 MT-CO3 MT-CYB MT-ND2 MT-ND3 MT-ND4 MT-ND5 MT-ND6 MX1 MX2 MYADM MYH9 MYL12A MYL12B MYL6 MYO1F N4BP1 N4BP2 NABP1 NAMPT NBN NCF2 NCF4 NCOA4 NDRG1 NFE2L2 NFIL3 NFKBIA NFKBIZ NIBAN1 NINJ1 NLRP3 NMI NOP10 NRBF2 NUB1 NUMB OAS3 OAZ1 OGA OGFRL1 OLR1 OSBPL8 OSM P2RY13 P4HA1 PABPC1 PAG1 PAK2 PARP14 PARP9 PATL1 PDE4B PECAM1 PELI1 PFKFB3 PFN1 PGD PGK1 PHACTR1 PHC2 PHF20L1 PI3 PICALM PIK3AP1 PILRA PIM1 PIM3 PKM PLAU PLAUR PLEK PLEKHB2 PLIN2 PLK3 PLPP3 PLSCR1 PLXNC1 PNRC1 PPIF PPP1R12A PPP1R15A PPP1R18 PREX1 PRKAR1A PRKDC PRRC2C PSAP PTAFR PTBP3 PTEN PTGS2 PTMA PTPN12 PTPRC PTPRE PYGL QKI QPCT R3HDM4 RAB1A RAB20 RAB31 RAB7A RAC2 RALB RALGDS RAP1A RASSF2 RASSF3 RBM25 RBM47 RBPJ RCSD1 RESF1 RGS1 RGS18 RGS2 RHOB RHOG RHOH RIGI RILPL2 RIPK2 RIPOR2 RIT1 RLF RNASE6 RNASET2 RNF130 RNF149 RNF19B RNF213 ROCK1 RPL21 RPL23 RPL27A RPL31 RPL32 RPL34 RPL37 RPL37A RPL38 RPLP1 RPS11 RPS13 RPS16 RPS20 RPS24 RPS27 RPS27A RPS28 RPS29 RPS4X RPS6 RPS9 RSAD2 RSRP1 RTN3 RTN4 RYBP S100A11 S100A12 S100A4 S100A6 S100A8 S100A9 SAMD9 SAMD9L SAMSN1 SARAF SAT1 SCAF11 SDCBP SEC14L1 SELL SELPLG SEMA4D SERINC1 SERPINB1 SF3B1 SGK1 SH3GLB1 SH3KBP1 SHISA5 SIRPA SIRPB1 SKAP2 SKIL SLA SLC11A1 SLC15A4 SLC25A37 SLC2A3 SLC3A2 SLC43A3 SLC44A2 SMAP2 SMCHD1 SOCS3 SOD2 SORL1 SP100 SP110 SPAG9 SPP1 SRGN SSH2 STAT1 STAT5B STK17B STX3 SUSD6 SYK TAF7 TAGLN2 TALDO1 TAPBP TAX1BP1 THBD THEMIS2 TKT TLE3 TLN1 TLR1 TLR4 TM9SF3 TMEM123 TMEM140 TMEM154 TMEM71 TMSB4X TMX4 TNFAIP2 TNFAIP6 TNFRSF1A TNFRSF1B TNFSF10 TNFSF13B TNFSF14 TNIP1 TOB1 TPI1 TPM3 TPM4 TPP1 TPT1 TREM1 TRIB1 TRIM22 TRIM38 TSC22D3 TSEN34 TUT7 TXN TXNIP TYROBP UBALD2 UBC UBE2B UBE2L6 UBE2R2 USP10 VAPA VASP VEGFA VIM VMP1 VNN2 VSIR WAS WBP2 WIPF1 WSB1 WTAP XBP1 XPO6 YIPF4 YPEL3 YPEL5 YWHAB YWHAE YWHAZ ZDHHC18 ZEB2 ZFAND5 ZFP36 ZFP36L1 ZFP36L2 ZNF267 ZNF292 ZYX

Column: gutjnl-2021-326070supp009.xlsx-Sheet1-Unnamed_1
Genes (530): A1BG AAMDC ABAT ABCB8 ABCF1 ABHD12 ABHD17B ABHD5 ACAD9 ACAP2 ACOX3 ACP3 ACSL5 ACSS1 ACTR10 ADAM8 ADAM9 ADGRG3 ADISSP AGK AHSG AIMP1 AK1 AK3 AKR1B1 AKR1B10 AKTIP ALB ALDH1A1 ALDH2 ALDH3A2 ALDH7A1 ALG11 ALG12 ALG9 ALPL ANP32E ANPEP APOA1 APOA2 APOL2 AQP9 ARAF ARFGAP3 ARL3 ATP1B1 ATP5ME ATP5MJ ATP5PB ATP6V1C1 ATRX B4GALT2 BCAP29 BCS1L BECN1 BRD3 BRI3 BRIX1 BST1 BST2 C1GALT1 C1QBP C4B C7orf25 C9 CA4 CALCOCO2 CALML5 CARS2 CCDC112 CCDC126 CCM2 CD177 CD200R1 CD300LF CD37 CD48 CD74 CD82 CD9 CD93 CDSN CEACAM1 CEACAM5 CEBPE CEPT1 CFAP20 CLASP1 CLEC12A CLEC4D CLIC1 CMBL CMIP CNBP CNOT9 COA6 COMMD10 COX6B1 CP CPNE3 CPVL CR1 CRISPLD2 CRYZL1 CSF2RA CSF3R CSGALNACT2 CST7 CTNNA1 CTSB CTSH CTSL CUL1 CWC27 CWF19L1 CXCL8 CXCR1 CYB5A CYB5R1 CYB5R3 CYCS CYRIA CYTH4 DAD1 DCK DDB2 DEFA4 DENR DERL1 DHCR7 DIABLO DLST DMBT1 DNAJB6 DNASE2 DOK1 DOLPP1 DSG1 DSP DTX3L DYNLL2 EBP ECI1 EED EFL1 EHD4 EIF3H EIF3J ELOVL1 EMB EMC1 EMC3 EPB41 EPDR1 EPHX1 EPPK1 ERI3 ERN1 ERO1A ETFDH EXOC7 FAM114A2 FBXO22 FBXO38 FBXW2 FCGR3A FCN1 FGA FGB FGG FGL2 FGR FHOD1 FIS1 FMR1 FNDC3A FOSL2 FRG1 FRYL FSCN1 FTH1 FTL GAA GABARAPL2 GALNT7 GAS7 GBE1 GBP1 GBP2 GBP5 GDE1 GFAP GFM1 GHDC GLUD1 GLUL GNS GOLGB1 GOLM2 GOLT1B GPAT3 GPD2 GPR107 GPX1 GRN GRPEL1 GSKIP GSTM4 GUSB HAAO HACD3 HARS2 HAT1 HCK HELZ2 HIBADH HIBCH HIP1R HK2 HKDC1 HLA-DPB1 HM13 HMGN3 HP HPX HRG IARS1 IARS2 IBA57 ICAM1 IDH3B IDI1 IFI16 IFIT3 IFITM3 IFT27 INTS2 INTS3 IPO4 IPO9 ITGA3 ITGA6 ITGB1 ITPR2 ITPR3 JAML JUP KIAA1328 KPRP KRT14 KRT15 KRT16 KRT17 KRT19 KRT5 KRT6B KRT72 KRT78 KRT8 KXD1 LAMP2 LAMTOR2 LARP1 LBR LCLAT1 LDAH LGALS3BP LGALS4 LGMN LILRA2 LILRA3 LILRA5 LILRB1 LIPA LMO7 LONP1 LPCAT3 LRG1 LRRC25 LSS LST1 LUC7L3 LYAR LYPLAL1 MAIP1 MAN2A1 MAPKAPK3 MARCHF5 MARCKSL1 MBP MCEMP1 MCIDAS MCM3 MDH2 MECP2 MEGF9 METTL4 MGST1 MGST2 MMP9 MORC1 MOV10L1 MPZL2 MRPL49 MRPS9 MT-CO1 MT-CYB MT-ND2 MVD MYCBP2 MYO15A MYOM1 MZB1 NAGLU NCEH1 NDRG1 NDUFA11 NDUFA9 NDUFAB1 NDUFB11 NDUFB8 NDUFS2 NDUFS6 NDUFS8 NEDD4L NFKB2 NHLRC3 NIPSNAP1 NIPSNAP2 NME3 NOP56 NOP58 NPC1 NPM1 NPTN NRM NSDHL NSUN2 NT5DC1 NUP160 NUP37 OGFR OPLAH OSTC OTC P4HA1 PAF1 PARP1 PCBD2 PCCA PCLO PDS5B PEA15 PECAM1 PELP1 PHC2 PHF3 PIGT PIGU PIK3CG PITRM1 PLAC8 PLOD3 PLSCR1 PLXNC1 PML PNMA3 PNPO POLE POLR2D PPA2 PPBP PPIA PPIC PPIL3 PPM1H PPP3R1 PRDX1 PRDX4 PRPF38A PRR14L PRXL2A PSIP1 PSME4 PSTPIP2 PTPMT1 PTRHD1 PURA RAB22A RAB34 RAB35 RAB3GAP2 RAB8B RALB RASA2 RAVER1 RB1 RBM14 RDH11 RECQL RHOA RHOC RHOF RIDA RIGI RIPK1 RIPOR2 RNF167 RP2 RPL19 RPRD1B RRAS RRM1 S100A14 SAMHD1 SAMSN1 SCAMP1 SCARB2 SEC23B SEC24D SEC61A1 SEL1L SELENOT SELL SEMA4A SEMA4B SEMA4D SEPTIN5 SERPINB2 SERPINB8 SERPINB9 SERPINC1 SF3B4 SH3BP5 SHMT2 SHOC2 SIAE SLC11A1 SLC22A4 SLC25A13 SLC2A1 SLC36A1 SLC37A4 SLC3A2 SLC44A1 SMC4 SMDT1 SNX9 SOD2 SOS2 SQSTM1 SRGN SRPK1 SRSF5 SSBP1 STAM STAMBP STARD3NL STT3A STT3B SUCNR1 SUN1 SUPT16H TBC1D13 TBC1D5 TBCC TBL2 TERF2 TERF2IP TF TFAM TGM2 TIMP2 TIMP3 TM6SF1 TM9SF3 TM9SF4 TMCC3 TMED3 TMEM14C TMEM167A TMEM179B TMEM41A TMEM43 TMEM63A TMLHE TMSB4X TNFAIP8 TNFRSF1A TNNC2 TOR2A TPM2 TPP1 TRAF1 TRAM1 TRAPPC1 TRAPPC2L TRIM22 TRIM56 TSSK4 TTLL12 TXNDC5 UBE2H UBE2J1 UBE2L6 UBE2V1 UBQLN2 UBR4 UCHL5 UQCR10 UQCRQ USP9X VAPB VIL1 VKORC1L1 VNN1 VNN2 VPS33A VSTM1 VTI1A VTN WASHC4 WBP2 WDFY3 WDR26 WTAP XRCC4 YIPF5 ZMYND8 ZW10

Column: gutjnl-2021-326070supp005.xlsx-Marker_gene_pmn_20210523-Unnamed_1
Genes (192): ACSL1 ACTB ADAR ADGRE2 AIF1 ALOX15 ALOX5AP APLP2 APMAP APOL2 APOL6 AREG ATP5F1E BAZ1A BST1 BTG2 CAMK1D CASP1 CAT CCL3L3 CCL4L2 CCR1 CD74 CDA CDC42EP3 CHMP5 CIRSR CKAP4 CLC CLEC2B CMTM2 CPPED1 CR1 CRISPLD2 CSF2RB CST7 CXCL8 CXCR4 CYP4F3 CYTH4 DAPP1 DDX60L DNAJA1 DUSP6 DYSF EFHD2 EIF2AK2 ELF1 EPSTI1 FAM177B FAM8A1 FFAR2 FGR FTH1 FYB1 G0S2 GBP1 GBP2 GBP5 GIMAP4 GLIPR2 GRN HERC5 HMGB2 HSH2D HSPA1A IFI16 IFI6 IFIH1 IFIT1 IFIT2 IFIT3 IFITM1 IFITM3 IL1RN IL2RG INKA2 IRF1 ITGAM JAML JUNB KCNJ2 LBR LFNG LPCAT2 LPGAT1 LTB MAP4K4 MAPK14 MARCKS MEGF9 MGAM MME MT-ATP6 MT-CO1 MT-CO2 MT-CO3 MT-CYB MT-ND1 MT-ND2 MT-ND3 MT-ND4 MT-ND5 MX1 MX2 MYL6 NBN NFKBIA NIBAN1 NINJ1 NMI NT5C3A NUB1 P2RY13 PARP14 PARP9 PBXIP1 PECAM1 PFN1 PGD PI3 PIK3AP1 PLSCR1 PNPLA2 PPP2R5A PROK2 PSMB9 PSME1 PTAFR PTGS2 PTMA PTP4A2 PTPRC PYGL QPCT RAB27A RAP1A RERE RHOQ RIGI RILPL2 RNF19B RNF213 RPL34 RPS29 RSAD2 RTN3 S100A12 S100A4 S100A6 S100A8 S100A9 SAMD9 SAMD9L SAMHD1 SAT1 SEC14L1 SHISA5 SIGLEC10 SKAP2 SLC15A4 SLC2A3 SMCHD1 SP100 SP110 STAT1 STAT2 STX11 SYNE1 TKT TMEM123 TMEM154 TMSB4X TMX4 TNFAIP2 TNFAIP3 TNFRSF1B TNFSF10 TNFSF13B TOB1 TRANK1 TRIM22 TXN UBE2L6 USP10 VAPA VIM VNN2 WNK1 ZC3HAV1 ZCCHC2 ZNFX1
